Paper: PMC6753376 (part 2 of 2)
Source: Rummagene, which extracts columns of genes from supplementary tables. Genes are given as human symbols even where the study used another organism, and not in the table's order.

Column: MSB-15-e8994-s005.xlsx-K562_cytosol_fraction_5-Unnamed_6
Caption: We next analysed an affinity‐purified 26S proteasome sample, containing more than 600 proteins (**Dataset EV3**)  Dataset EV3  Click here for additional data file
Genes (840): AAR2 ABCE1 ABCG2 ABRAXAS2 ACACA ACIN1 ACLY ACTB ACTG1 ACTN1 ACTN4 ADD1 ADD2 ADRM1 AFDN AFG2A AHNAK AIDA AIMP1 AIMP2 AKAP8L AKT1S1 ALB ALDH16A1 ALDOA AMBRA1 AMPD2 ANAPC1 ANK1 ANKFY1 ANKRD40 ANP32A ANP32B ANTXRL AP1B1 AP1G1 AP1M1 AP2B1 AP2M1 AP3B1 AP3D1 AP3M1 AP3S1 AQR ARAP1 ARCN1 ARFGEF1 ARHGAP17 ARHGAP4 ARHGEF1 ARHGEF10 ARID3A ARRB1 ASH2L ASPSCR1 ATG16L1 ATG5 ATP10B ATP6V1A ATXN2L BABAM1 BABAM2 BAG2 BCR BICD2 BIRC6 BLOC1S3 BRAP BRCC3 BRK1 BTF3 BTK BUB3 C8orf33 CACYBP CAD CAND1 CAP1 CAPN1 CAPNS1 CAPZA1 CAPZA2 CAPZB CARD11 CARS1 CAST CAVIN1 CBX3 CCAR2 CCDC6 CCDC93 CCNL2 CCT2 CCT3 CCT4 CCT5 CCT6A CCT7 CCT8 CD2AP CDC23 CDC37 CDC73 CDK6 CDO1 CFAP298 CHD4 CHTF18 CIAO2B CIP2A CLNS1A CLTA CLTC CLUH COG2 COG5 COG7 COPA COPB1 COPB2 COPE COPG1 COPG2 COPRS COPS2 COPS3 COPS4 COPS5 COPS6 COPS7A COPS7B COPS8 COPS9 COPZ1 CORO1C CPSF2 CPSF3 CRCP CSDE1 CSNK2A2 CSTF1 CSTF2 CSTF3 CTDP1 CUL1 CUL2 CUL3 CUL4A CUL4B DARS1 DBN1 DCAF1 DCAF11 DCAF16 DCAF7 DCAF8 DCTN1 DCTN2 DCTN3 DCTN4 DDB1 DHX15 DHX16 DHX38 DHX9 DIAPH1 DIS3 DKC1 DMXL1 DNAAF5 DNAJA1 DNAJA2 DNAJA4 DNAJB1 DNAJC7 DOCK1 DPCD DPPA4 DPY30 DST DTL DTNBP1 EEA1 EEF1B2 EEF1D EEF1G EEF2 EFTUD2 EHBP1L1 EIF1 EIF2B1 EIF2B2 EIF2B3 EIF2B4 EIF2B5 EIF2S1 EIF2S2 EIF3B EIF3D EIF3E EIF3I EIF3M EIF4A1 EIF4B EIF4G1 EIF5 ELOB ELOC ELP1 ELP2 ELP3 ELP4 ELP5 EML4 EPB41 EPB41L2 EPRS1 EPS15 EPSTI1 ERH ERICH6B EXOSC1 EXOSC10 EXOSC2 EXOSC3 EXOSC4 EXOSC5 EXOSC6 EXOSC7 EXOSC8 EXOSC9 EZR FARP1 FARSA FASN FBL FBXL2 FBXO6 FBXO7 FHOD1 FIGNL1 FKBP4 FKBP5 FLII FLNA FLNB FLNC FOXK1 G3BP1 GAN GANAB GAPDH GAPVD1 GART GATAD2A GCFC2 GCN1 GEMIN5 GET4 GLB1 GLMN GMEB1 GMEB2 GPHN GPN1 GPS1 GTF2F1 GTF2I GTF3C5 H4C1 HADHA HADHB HAT1 HBZ HCFC1 HDAC1 HDAC2 HDAC3 HDAC6 HDGFL2 HEATR5B HEMGN HGH1 HGS HIP1R HNRNPA1 HNRNPA2B1 HNRNPAB HNRNPD HNRNPF HNRNPH1 HNRNPK HNRNPU HNRNPUL1 HOOK1 HSD17B10 HSP90AA1 HSP90AB1 HSP90B1 HSPA4 HSPA4L HSPA5 HSPA8 HSPA9 HSPB1 HSPD1 HSPH1 HTATSF1 HUWE1 IARS1 IFFO1 IGF2BP1 ILK IMPDH1 IMPDH2 INF2 INPPL1 INTS13 IPO5 IPO8 IQGAP1 IQGAP2 IWS1 JMJD6 KARS1 KATNAL2 KDM3B KEAP1 KHSRP KIF15 KIF21A KIF21B KIF5B KIFC1 KLC1 KLC2 KLC4 KPNA2 KPNA3 KPNA4 KPNA6 KPNB1 KRT1 KRT10 KRT18 KRT19 KRT8 KRT9 KTI12 LARP7 LARS1 LDB1 LONP1 LRBA LRPPRC LRRC41 LRRFIP1 LSM1 LSM2 LSM3 LSM4 LSM5 LSM6 LSM8 LUC7L2 MACF1 MADD MAGEA1 MAGEA9 MAGEC1 MAGEC2 MAGED2 MAP1S MAP3K4 MAP4 MAP7D1 MATR3 MBD3 MCM2 MCM3 MCM4 MCM5 MCM6 MCM7 MED15 MEPCE MICAL2 MICAL3 MLF2 MLH1 MLST8 MMS19 MON2 MSH2 MSH6 MSN MTA2 MTHFD1 MTOR MTREX MYH10 MYH14 MYH9 MYL1 MYL4 MYL6 MYL6B MYO1C MYO9B N4BP2L2 NAF1 NAP1L1 NAP1L4 NARS1 NASP NBEAL2 NCAPD2 NCAPG NCAPH NCKAP1 NEK4 NEK9 NELFA NELFB NELFE NFKB1 NFKB2 NFKBIB NHP2 NISCH NOLC1 NOP10 NOP58 NOPCHAP1 NPM1 NPM3 NRBP1 NSFL1C NUCLEOLIN NUDCD1 NUDT21 NUP133 NUP153 NUP205 NUP214 NUP54 NUP58 NUP62 NUP88 NUP93 OBSL1 OGT P4HA1 P4HB PA2G4 PAAF1 PABPC1 PBLD PCCB PDCD5 PDCL PDCL3 PDE4DIP PDHB PDLIM1 PFDN1 PFDN2 PFDN6 PFKL PFKM PFKP PHACTR4 PHAX PHGDH PHKG2 PI4KB PIH1D1 PIK3C2A PIK3C3 PIK3R4 PIP4K2A PIP4K2C PJA2 PKM PLAA PML PMPCB POLA1 POLA2 POLD1 POLE POLE2 POLE3 POLR1C POLR2A POLR2B POLR2C POLR2D POLR2E POLR2F POLR2H POLR2I POLR2L POLR3A POLR3B POLR3C POLR3D POLR3E POLR3F POLR3H POLR3K POP1 POP4 POP5 POP7 PPM1G PPP1R12A PPP2R1A PPP2R5C PPP4C PPP4R1 PPP4R2 PPP4R3A PPP4R3B PPP5C PPP6C PPP6R1 PPP6R3 PPT1 PRAME PRIM1 PRIM2 PRKAA1 PRKAG1 PRKAR2A PRKDC PRMT1 PRMT5 PRMT9 PRPF19 PRPF31 PRPF8 PRPS1 PRPS2 PRPSAP2 PSMA1 PSMA2 PSMA3 PSMA4 PSMA5 PSMA6 PSMA7 PSMB1 PSMB2 PSMB3 PSMB4 PSMB5 PSMB6 PSMB7 PSMC1 PSMC2 PSMC3 PSMC4 PSMC5 PSMC6 PSMD1 PSMD10 PSMD11 PSMD12 PSMD13 PSMD14 PSMD2 PSMD3 PSMD4 PSMD5 PSMD6 PSMD7 PSMD8 PSMD9 PSME1 PSME2 PSME3 PSME4 PSMG1 PSMG2 PTGES3 PTPN12 PTPN23 PUF60 PYCR1 PYCR2 PYCR3 RAB3GAP2 RABEP2 RABGAP1 RABGAP1L RABL6 RAMAC RAN RANBP1 RANGAP1 RAPGEF6 RARS1 RBBP4 RBBP7 RBM39 RBX1 RCC1 RELA REPS1 RFC4 RNF20 RNF40 RO60 ROCK1 ROCK2 RPA1 RPAP3 RPL12 RPL15 RPL18 RPL19 RPL21 RPL22 RPL27 RPL27A RPL29 RPL35 RPL7 RPL8 RPLP1 RPLP2 RPP14 RPP25L RPP30 RPP38 RPP40 RPS11 RPS15 RPS17 RPS18 RPS19 RPS2 RPS21 RPS28 RPS29 RPS3 RPS3A RPS5 RPS6 RPS7 RPS8 RPSA RPTOR RSU1 RTCB RTL9 RTP3 RUFY1 RUFY3 RUVBL1 RUVBL2 SAP30BP SART3 SCRIB SEC13 SEC23IP SEC31A SEPSECS SF1 SF3A1 SF3A2 SF3A3 SF3B2 SF3B3 SFN SGTA SH3BP1 SHTN1 SIK3 SKP1 SLC22A1 SLK SMARCAD1 SMC2 SMC4 SNAPIN SND1 SNRNP200 SNRNP40 SNRPA SNRPA1 SNRPB2 SNRPD1 SNRPD2 SNRPD3 SNRPE SNRPF SNU13 SNUPN SNX9 SOWAHC SPAG9 SPC24 SPC25 SPTA1 SQSTM1 SRP14 SRP19 SRP54 SRP68 SRP72 SRP9 SRRM2 SRRT SRSF1 SRSF11 SSB STAM STIP1 STRAP STRN STRN4 STUB1 SUGT1 SUPT5H SUPT7L SYMPK SYNCRIP SYNDIG1 TAB1 TAF6L TBC1D4 TBC1D5 TBK1 TBL1XR1 TCOF1 TCP1 TELO2 TFG TGS1 THAP12 TIMM13 TIMM8A TIMM8B TJP1 TLE3 TLE5 TMOD3 TNPO1 TOMM34 TOR1AIP2 TP53BP2 TPD52L2 TPM2 TPP2 TPR TRAF2 TRAPPC11 TRAPPC13 TRAPPC3 TRAPPC5 TRAPPC6B TRAPPC8 TRIM28 TRMT2A TSC22D1 TSC22D2 TSC22D4 TTC4 TTI1 TTI2 TUBA1C TUBB TUBB2A TUBB6 TUBB8 TWF1 TWF2 TXNDC9 TXNL1 U2AF2 UBAP2L UBE2O UBE3A UBL4A UBR4 UBR5 UBXN6 UCHL5 UPF1 UPF2 USO1 USP10 USP14 USP15 USP19 USP24 USP7 USP9X VARS1 VASP VAT1 VBP1 VCP VCPIP1 VIM VPS11 VPS29 VPS35 VPS51 WASF2 WASHC4 WDCP WDHD1 WDR13 WDR48 WDR5 WDR6 WDR7 WDR77 WDTC1 WRNIP1 XPO1 XRCC5 XRCC6 YARS1 YBX1 YWHAB YWHAE YWHAG YWHAH YWHAQ YWHAZ ZC3H4 ZNF511 ZNF574 ZNRD2 ZRANB2 ZW10

Column: MSB-15-e8994-s005.xlsx-K562_cytosol_fraction_6-Unnamed_6
Caption: We next analysed an affinity‐purified 26S proteasome sample, containing more than 600 proteins (**Dataset EV3**)  Dataset EV3  Click here for additional data file
Genes (706): ABCC11 ABCE1 ABRAXAS2 ACACA ACIN1 ACLY ACTB ACTG1 ACTN1 ACTN4 ADCY1 ADD1 ADD2 ADRM1 AFDN AFG2A AIMP1 AKAP8L AKT1S1 ALB ALDH16A1 ALDOA AMPD2 ANK1 ANKHD1 ANKRD17 ANKRD49 ANP32A ANP32B ANP32E AP1B1 AP1G1 AP1M1 AP3B1 AP3D1 AP3S1 APPL1 ARAP1 ARCN1 ARFGAP2 ARHGAP4 ARHGAP45 ARHGEF1 ARHGEF28 ARID3A ARRB1 ASH2L ASPSCR1 ATP6V1A ATXN2L BABAM1 BAG2 BCR BICD2 BLOC1S3 BOP1 BRK1 BTK BUB3 C1QBP C9orf72 CACYBP CAD CALML5 CAND1 CAP1 CAPN1 CAPNS1 CAPZA1 CAPZA2 CAPZB CARD11 CARS1 CASZ1 CATSPERT CBX3 CCAR2 CCDC22 CCDC6 CCDC93 CCNL2 CCT2 CCT3 CCT4 CCT5 CCT6A CCT7 CCT8 CD2AP CDC37 CDC73 CDK4 CDK6 CHD4 CHORDC1 CIAO1 CIAO2B CIP2A CLNS1A CLTC CLUH COPA COPB1 COPB2 COPE COPG1 COPG2 COPRS COPS2 COPS3 COPS4 COPS5 COPS6 COPS7A COPS7B COPS8 COPS9 COPZ1 CPSF2 CRCP CSDE1 CSNK2A2 CTU1 CTU2 CUL1 CUL2 CUL3 CUL4A CUL4B CWC22 CYFIP1 DARS1 DAXX DBN1 DCAF11 DCAF7 DCAF8 DCTN2 DDB1 DEF6 DHX15 DHX16 DHX38 DHX9 DIAPH1 DIS3 DKC1 DNAAF5 DNAJA1 DNAJA2 DNAJB1 DNAJC7 DNM2 DNTTIP2 DPCD DPY30 DRG1 DTL DYNC1I2 EEF1B2 EEF1D EEF1G EEF2 EIF1 EIF2B2 EIF2B3 EIF2B4 EIF2B5 EIF2S1 EIF3B EIF3I EIF4A3 EIF4B EIF4G1 EIF5B ELOB ELOC ELP1 ELP2 ELP3 EPB41 EPB41L2 EPN1 EPRS1 EXOC4 EXOSC2 EXOSC3 EXOSC4 EXOSC5 EXOSC6 EXOSC8 EXOSC9 EZR FASN FBL FBXO30 FBXO42 FBXO6 FHOD1 FIGNL1 FKBP4 FKBP5 FKBP8 FKBPL FLII FLNA FLNB FLNC FNTA FOXK1 FSIP2 G3BP1 GABPB1 GAK GAN GAPDH GAPVD1 GART GCN1 GEMIN5 GET4 GLMN GPHN GPS1 GTF2I GTF3C3 GTF3C5 H4C1 HADHA HADHB HAT1 HBS1L HCFC1 HDAC2 HDAC6 HDLBP HECTD1 HEMGN HGH1 HGS HINT2 HNRNPA1 HNRNPF HNRNPH1 HNRNPK HNRNPU HNRNPUL1 HRNR HSD17B10 HSP90AA1 HSP90AB1 HSP90B1 HSPA14 HSPA4 HSPA4L HSPA5 HSPA8 HSPA9 HSPB1 HSPD1 HSPH1 HTATSF1 HTT HUWE1 IARS1 IFFO1 ILF3 ILK IMPDH1 IMPDH2 INPPL1 INTS13 INTS14 IPO5 IPO7 IPO8 IQGAP1 IQGAP2 IRF2BPL IRF4 JMJD6 KARS1 KATNAL2 KDM3B KEAP1 KIF15 KIF1A KIF21A KIF2A KIF5B KLC1 KLC4 KLHL18 KPNA2 KPNA3 KPNA6 KPNB1 KRT1 KRT10 KRT14 KRT18 KRT2 KRT8 KRT9 KTI12 LARP7 LARS1 LDB1 LONP1 LRBA LRPPRC LSM2 LSM3 LSM4 LSM8 LUC7L2 MADD MAGEA1 MAGEC1 MAGED2 MAP1S MAP3K4 MAP4 MATR3 MCM2 MCM3 MCM4 MCM5 MCM6 MCM7 MICAL3 MLF2 MLH1 MMS19 MSH2 MSH6 MSN MTHFD1 MTOR MYH9 MYL4 MYL6 MYL6B MYO9B NAF1 NAP1L1 NAP1L4 NARS1 NASP NBEAL2 NCAPD2 NCAPH NCBP1 NCKAP1 NCKAP1L NEK9 NELFE NFKB1 NFKB2 NFKBIB NFKBIE NGLY1 NHP2 NISCH NOLC1 NOP58 NPM1 NPM3 NRBP1 NSFL1C NUCLEOLIN NUDCD1 NUDCD3 NUDT21 NUP133 NUP205 NUP214 NUP58 NUP62 NUP93 OCRL PA2G4 PAAF1 PAICS PASK PCCB PDCD5 PDCL PDCL3 PDLIM1 PES1 PEX5 PFDN1 PFDN2 PFDN5 PFDN6 PFKL PFKM PFKP PHGDH PIK3R4 PIP4K2A PIP4K2C PKM PML PMPCB POLA1 POLA2 POLD1 POLD2 POLD3 POLE POLE2 POLE3 POLR1C POLR2A POLR2B POLR2C POLR2E POLR2H POLR3A POLR3B POLR3C POLR3E POLR3H POP1 POP5 POP7 PPID PPM1G PPP1R12A PPP2R1A PPP2R5C PPP4C PPP4R2 PPP4R3A PPP5C PPP6C PPP6R1 PPP6R3 PRAME PRDX4 PRIM2 PRKCI PRKDC PRMT1 PRMT5 PRMT9 PRPF19 PRPF31 PRPS2 PRPSAP2 PSMA1 PSMA2 PSMA3 PSMA4 PSMA5 PSMA6 PSMA7 PSMB1 PSMB2 PSMB3 PSMB4 PSMB5 PSMB6 PSMB7 PSMC1 PSMC2 PSMC3 PSMC4 PSMC5 PSMC6 PSMD1 PSMD10 PSMD11 PSMD12 PSMD13 PSMD14 PSMD2 PSMD3 PSMD4 PSMD5 PSMD6 PSMD7 PSMD8 PSME1 PSME2 PSME3 PSME4 PSMG1 PSMG2 PTK2 PTPN12 PTPN23 PYCR1 PYCR2 PYCR3 RAB3GAP1 RABGAP1 RABL6 RAN RANGAP1 RAPGEF6 RARS1 RBBP4 RBBP7 RBM12 RBM39 RBX1 RCC1 RCSD1 REL RELA RELCH REPIN1 REPS1 RFC2 RFC3 RFC4 RFC5 RNF20 RO60 RPA1 RPA2 RPAP1 RPAP3 RPL12 RPL13A RPL19 RPL22 RPL5 RPL7 RPLP1 RPLP2 RPP25L RPP30 RPP38 RPP40 RPRD1A RPS11 RPS18 RPS19 RPS21 RPS29 RPS3 RPS3A RPS8 RPSA RPTOR RSU1 RUFY1 RUVBL1 RUVBL2 SART3 SCRIB SEC13 SEC31A SET SF1 SF3A2 SF3A3 SF3B3 SGTA SH3BP1 SHTN1 SIK3 SIRT1 SKP1 SLK SMARCAD1 SMC4 SNAPIN SND1 SNRNP200 SNRPB2 SNRPD1 SNRPD2 SNRPD3 SNRPE SNRPF SNU13 SNUPN SNX9 SPAG9 SPDL1 SQSTM1 SRP14 SRP19 SRP54 SRP68 SRP72 SRP9 SRRM2 SRRT SRSF1 SRSF11 SRSF2 SSB STAM STIP1 STRAP STUB1 SUGT1 SUN3 SUPT5H SYNCRIP SYNJ2 TAB1 TARDBP TBC1D10B TBC1D4 TBC1D5 TBK1 TCP1 TFAM TFG TGS1 THUMPD1 TIMM13 TJP1 TLE3 TMOD1 TNPO1 TNRC18 TOMM34 TOR1AIP2 TP53BP2 TPM1 TPM2 TPM3 TPP2 TPR TRAPPC3 TRAPPC8 TRIM11 TRIM28 TRIM56 TRIP12 TRMT1L TRMT2A TRMT6 TRMT61A TSG101 TTC4 TTC9C TTI1 TUBB TUBB4A TUBB4B TUBB6 TUBB8 TUT1 TWF1 TWF2 TXNDC9 TXNL1 U2AF1 U2AF2 UBE2O UBE3A UBR2 UBXN6 UCHL5 UNC45A UPF1 UPF2 USO1 USP10 USP11 USP14 USP15 USP19 USP24 USP25 USP47 USP7 USP8 USP9X VARS1 VASP VAT1 VBP1 VCP VIM VPS11 VPS13C VPS29 VPS35 WASF2 WASHC5 WDHD1 WDR13 WDR6 WDR77 WDTC1 WRNIP1 XRCC5 XRCC6 YBX1 YWHAE YWHAG YWHAQ YWHAZ ZNF574 ZNRD2 ZYG11B

Column: MSB-15-e8994-s005.xlsx-K562_cytosol_fraction_7-Unnamed_6
Caption: We next analysed an affinity‐purified 26S proteasome sample, containing more than 600 proteins (**Dataset EV3**)  Dataset EV3  Click here for additional data file
Genes (922): ABCE1 ABCF1 ABI1 ABT1 ACAP2 ACTBL2 ACTN1 ACTN4 ACTR1A ADCY9 ADD2 AFDN AFG2A AHCY AHNAK AIMP1 AIP AKAP8L AKT1S1 ALB ALDH16A1 ALDOC AMDHD2 AMPD2 AMPD3 ANAPC5 ANK1 ANKMY2 ANKRD17 ANKS1A ANKZF1 ANP32A ANP32B ANP32E AP1B1 AP1G1 AP1M1 AP1S1 AP2A1 AP2A2 AP3B1 AP3D1 APEH APEX1 APPL1 APPL2 ARAF ARAP1 ARFGAP2 ARFIP1 ARHGAP17 ARHGAP5 ARHGEF1 ARID3A ARR3 ARRB1 ASF1A ASH2L ASPSCR1 ATG2A ATG2B ATG5 ATP6V1A ATP6V1B2 ATP6V1E1 ATP6V1G1 ATP6V1H ATPAF1 ATXN10 ATXN2L BAG3 BICD2 BLMH BLOC1S2 BLOC1S3 BOP1 BRAT1 BRCC3 BRK1 BTK BUB1 BUB3 C11orf68 C17orf100 C1QBP C1orf50 C8orf33 CACYBP CAD CALCOCO2 CAND1 CAND2 CAP1 CAPN1 CAPZA1 CAPZA2 CAPZB CARM1 CARS1 CAST CBL CCAR2 CCDC22 CCDC25 CCDC6 CCDC86 CCDC93 CCM2 CCNL2 CCT3 CCT4 CCT6A CCT7 CCT8 CD163L1 CD2AP CDC37 CDK2 CDK4 CDK6 CENPE CEP170 CEP43 CHAF1B CHD1 CHORDC1 CIAO1 CIAO2B CIP2A CLASRP CLNS1A CLP1 CLTC CLUH COG5 COG7 COMMD2 COMMD4 COMMD8 COMMD9 COPA COPB1 COPB2 COPE COPG2 COPRS COPS2 COPS3 COPS4 COPS5 COPS6 COPS7A COPS7B COPS8 COPZ1 CORO1C CPSF2 CRBN CRKL CS CSNK2A2 CTDP1 CTNNA2 CTNNBL1 CTU1 CTU2 CUL1 CUL2 CUL3 CUL4A CUL4B CUTC CWC22 CWC27 CWF19L1 CYFIP1 DARS1 DARS2 DAXX DBN1 DCAF10 DCAF11 DCAF16 DCAF7 DCAF8 DCTN3 DDB1 DDX1 DDX41 DDX46 DDX6 DEF6 DENND4C DERA DHX15 DHX38 DHX40 DHX9 DIABLO DIAPH1 DICER1 DIP2B DISP3 DKC1 DLGAP5 DNAAF5 DNAJA2 DNAJB1 DNAJB4 DNAJC2 DNAJC7 DNM1L DNM2 DNMT1 DNPEP DYNC1I2 ECH1 EDC3 EDC4 EEF1D EEF1G EEF2 EIF2B1 EIF2B2 EIF2B3 EIF2B5 EIF2S1 EIF2S2 EIF3C EIF3E EIF3G EIF3I EIF4A1 EIF4A2 EIF4B EIF5 EIF5B ELOB ELOC ELP2 ELP3 ELP5 ELP6 ENDOG EPB41 EPB41L2 EPN1 EPRS1 ERH ETF1 EXOSC1 EXOSC10 EXOSC2 EXOSC3 EXOSC4 EXOSC5 EXOSC6 EXOSC7 EXOSC9 F8A1 FAF1 FANCD2 FANCI FASN FASTKD4 FAT1 FBXL12 FBXO30 FBXO6 FCHSD1 FCHSD2 FHOD1 FKBP4 FKBP5 FKBPL FLCN FLII FLNA FNTA FOXK1 FSIP2 FTSJ1 G3BP2 GABPA GAK GAN GAPVD1 GART GEMIN5 GET3 GFPT1 GLMN GLUD1 GLUD2 GMEB1 GNE GPKOW GPN2 GPN3 GPS1 GRK2 GTF2E2 GTF2F1 GTF2I GTF3C3 GTF3C4 GTF3C5 GTPBP1 HADHA HADHB HAPLN4 HAT1 HBS1L HCFC1 HDAC2 HDAC7 HDGFL2 HDLBP HEATR3 HEATR5A HECTD1 HEMGN HEXIM1 HGH1 HGS HMG20A HMGN5 HNRNPAB HOOK1 HP1BP3 HSD17B10 HSP90AB1 HSPA14 HSPA4L HSPBP1 HSPD1 HSPH1 HTATSF1 HUWE1 HYOU1 IDE ILF2 ILF3 IMPDH2 INPPL1 INTS13 INTS14 IPO4 IPO7 IPO8 IPO9 IQGAP2 IRF2BP1 ISYNA1 IVNS1ABP JMJD6 KARS1 KATNAL2 KATNB1 KBTBD8 KDM1A KEAP1 KHSRP KIF13A KIF13B KIF15 KIF21A KIF2A KIF3A KIF3B KIF5A KIFAP3 KLC4 KLHDC3 KLHL18 KLHL22 KPNA2 KPNA3 KPNA4 KPNA6 KPNB1 KRT1 KRT10 KRT18 KRT2 KRT8 KRT9 KSR1 KTI12 LARP1 LARS1 LAS1L LLGL1 LMNA LONP1 LPIN3 LRBA LRPPRC LRRC14 LRRC41 LRRC47 LRRFIP1 LSM2 LSM3 LSM5 LSM6 LSM8 LUC7L MACF1 MADD MAGEA1 MAGEC1 MAGED2 MAP1S MAP3K4 MAP4 MCCC2 MCM2 MCM4 MCM5 MCM6 MCM7 MCMBP MEPCE METAP2 METTL14 MICAL3 MIER1 MLF2 MLH1 MLST8 MMS19 MON1B MORC3 MSH2 MSH3 MTA2 MTHFD1 MTHFR MUC5AC MYH9 MYL1 MYL4 MYL6 NAA20 NAA25 NAB2 NADSYN1 NAF1 NAP1L1 NAP1L4 NARS1 NARS2 NASP NBEAL2 NCAPD2 NCAPG NCAPH NCBP1 NCKAP1 NCKIPSD NECAP2 NEK9 NELFA NELFB NFKB1 NFKBIB NFKBIE NFS1 NGLY1 NISCH NOL9 NOLC1 NOP58 NPLOC4 NPM1 NPM3 NR3C1 NRBP1 NRDC NSFL1C NSUN2 NUCLEOLIN NUDCD1 NUDT12 NUDT5 NUP107 NUP133 NUP160 NUP205 NUP210 NUP43 NUP54 NUP93 NUSAP1 OGA OGFR OGT OSBPL11 OSBPL3 OSBPL9 OTUD7B P4HB PA2G4 PABPC4 PABPC5 PACSIN2 PAICS PASK PBDC1 PBXIP1 PCBP1 PCCA PCNA PDCD2 PDCD5 PDCL PDCL3 PDIA6 PDLIM7 PDS5A PDXDC1 PES1 PEX5 PFDN1 PFDN2 PFDN4 PFDN6 PFKL PFKM PFKP PHACTR4 PHAX PHF23 PI4KB PIK3C3 PIK3R4 PIP4K2B PIP4K2C PITHD1 PKLR PLCB1 PLCL2 PLEKHO2 PLOD1 PMPCA POLA1 POLA2 POLD1 POLD2 POLD3 POLE2 POLR1C POLR1D POLR2B POLR2C POLR2H POLR2L POLR3A POLR3C POLR3D POLR3E POLRMT POMP POP1 POP4 POP7 PPID PPIL4 PPIP5K2 PPM1G PPP1R12A PPP2R1A PPP2R1B PPP2R2A PPP2R2D PPP2R5A PPP2R5C PPP4C PPP4R1 PPP4R2 PPP4R3B PPP5C PPP6C PPP6R1 PPP6R2 PRAME PRDX1 PRIM1 PRKAG1 PRKAR2A PRKAR2B PRKCI PRKCSH PRKDC PRKRIP1 PRMT1 PRMT3 PRMT5 PRMT9 PRPF19 PRPF31 PRPF39 PRPS1 PRPSAP1 PRPSAP2 PRRC1 PSMA2 PSMA3 PSMA4 PSMA5 PSMA6 PSMA7 PSMB1 PSMB2 PSMB3 PSMB4 PSMB5 PSMB6 PSMB7 PSMC1 PSMC2 PSMC3 PSMC4 PSMC5 PSMD1 PSMD10 PSMD11 PSMD12 PSMD13 PSMD14 PSMD3 PSMD4 PSMD5 PSMD6 PSMD7 PSMD9 PSME1 PSME2 PSME4 PSMG1 PSMG2 PTGES2 PTPN12 PTPN2 PTPN23 PUF60 PYCR3 QKI QRICH1 RAB3GAP1 RAB3GAP2 RAB3IL1 RAD23B RAE1 RAMAC RAN RANBP1 RANBP3 RANGAP1 RAPGEF1 RARS1 RBBP4 RBBP5 RBBP7 RBX1 RCC1 RCC2 RCN2 RCSD1 RDX RECQL REL RELA RELCH REPIN1 REX1BD RFC2 RFC3 RFC4 RFC5 RINL RNASEH2B RNF126 RNF31 RNGTT RNMT RO60 ROCK1 ROCK2 RPA1 RPA2 RPA3 RPAP1 RPL11 RPL13 RPL13A RPL14 RPL18 RPL19 RPL21 RPL35 RPL5 RPLP1 RPLP2 RPP14 RPP21 RPP25L RPP30 RPP40 RPS13 RPS16 RPS19 RPS27 RPS3A RPS5 RRM1 RRP9 RSU1 RTCB RTRAF RUFY1 RUVBL1 RUVBL2 SAMD4B SAMSN1 SART3 SCOC SCRIB SCYL1 SCYL2 SDF2L1 SEC13 SEC16A SEC23A SEC23B SEC23IP SEC24B SEC24C SEPSECS SF1 SF3B1 SF3B3 SF3B5 SGTA SH3BP1 SH3GLB2 SHTN1 SIRT1 SKP1 SLC4A1AP SLIRP SLK SMARCAD1 SMG5 SMYD3 SNAP29 SNAPIN SND1 SNRNP200 SNRPA SNRPA1 SNRPB2 SNRPD1 SNRPD2 SNRPD3 SNRPE SNRPF SNU13 SNX8 SNX9 SPDL1 SRP19 SRP54 SRP68 SRP9 SRRT SRSF1 SRSF7 SSB STAM STAT1 STK10 STON2 STRAP STUB1 SUGT1 SUPT16H SUPT4H1 SUPT5H SUPT6H SYNCRIP SYNJ2 TAF10 TANGO6 TARBP2 TARS1 TBC1D10B TBC1D2B TBC1D4 TBC1D5 TCAF1 TCERG1 TCP1 TELO2 TGS1 THADA THRAP3 THUMPD3 TIMELESS TIMM8B TJAP1 TLE3 TLN1 TMOD1 TNPO1 TNPO3 TOMM34 TOR1AIP2 TPM1 TPM3 TPP1 TPP2 TPR TRAF2 TRAFD1 TRAPPC3 TRIM11 TRIM28 TRIM56 TRIM65 TRIP12 TRMT1 TRMT10C TRMT1L TRMT2A TRMT6 TRNAU1AP TSEN2 TSEN34 TSEN54 TSG101 TTC1 TTC12 TTC28 TTC4 TTC9C TTI2 TTN TUBA1C TUBGCP4 TWF1 TWF2 TXLNA TXNDC9 U2AF1 U2AF2 UBE2O UBE3A UBR2 UBR3 UBXN6 UCHL5 UGGT1 UNC45A UPF1 USP10 USP11 USP14 USP15 USP19 USP24 USP25 USP47 USP7 USP8 USP9X VARS1 VASP VAT1 VPS25 VPS26A VPS28 VPS36 VPS37B VPS37C VPS45 VPS51 VSIG8 WASF1 WASF2 WASL WBP11 WDHD1 WDR12 WDR41 WDR48 WDR5 WDR55 WDR77 WDTC1 WIPF3 WRNIP1 XIAP XPO1 XPO5 XRCC5 XRCC6 XRN2 YARS1 YBX1 YWHAG YWHAH YWHAQ YWHAZ ZC3HAV1 ZFPM1 ZNF451 ZNF579 ZNF628 ZNHIT2 ZYG11B
